Paper: PMC12781470 (part 1 of 5)
Gene lists read by software from the paper's tables and supplementary files (Rummagene). Names were converted to human gene symbols, whatever the organism studied; row order is not kept.

Column: 13046_2025_3578_MOESM1_ESM.pdf-91-cluster
Genes (10): CRIM1, DDAH1, EMP2, FGF2, GAS6, GLS, SCHIP1, SERPINE1, TGFB2, TNS1

Column: 13046_2025_3578_MOESM1_ESM.pdf-92-SEPT11FVBN_NCOR2BMP2
Genes (9): BCAR3, BMPR2, CDK9, CTNNB1, IFNGR2, PPP1CA, SMURF1, THBS1, TRIM33

Column: 13046_2025_3578_MOESM1_ESM.pdf-92-ETV5
Genes (10): AMOTL2, BICC1, CDC20, CENPF, COL4A3, DUSP1, HEXB, PDLIM2, PHGDH, SGK1

Column: 13046_2025_3578_MOESM4_ESM.xlsx-Table_S3-gene
Genes (1085): ABCA1, ABCB9, ABCC3, ABCC4, ABHD4, ABHD5, ABLIM1, ABRACL, ACAN, ACAT1, ACO1, ACSL3, ACTN4, ACTR2, ACTR3, ACVRL1, ACYP2, ADA, ADAMTS5, ADAMTS7, ADGRF5, ADGRG1, ADHFE1, ADIRF, ADM, AFAP1, AFAP1L1, AFAP1L2, AFF3, AGAP1, AGTPBP1, AGTR1, AHNAK2, AIF1L, AJUBA, AK3, AK5, AKR1B1, AKR1C4, ALDH1A1, ALDH1A3, ALDH2, ALDH6A1, AMOT, AMPH, ANGPTL2, ANGPTL4, ANKRD1, ANKRD29, ANKRD34A, ANKRD35, ANKRD37, ANKRD52, ANKRD6, ANKRD9, ANO3, ANP32A, ANTXR1, ANTXR2, ANXA10, ANXA6, AOPEP, AP4B1, APBB1IP, APOD, APOLD1, APP, ARHGAP24, ARHGAP45, ARHGDIA, ARHGDIB, ARHGEF3, ARHGEF6, ARL4C, ARL9, ARMH4, ARPC5, ASAP2, ASAP3, ASF1B, ASS1, ATOSB, ATP10A, ATP1B1, ATP6V0E2, ATP7B, ATP8B1, ATXN1, AVEN, AVPI1, AXL, B3GALT2, B3GALT6, B3GLCT, B3GNT2, B4GALT4, BAALC, BAG2, BCAR1, BDKRB1, BDKRB2, BEX1, BIN1, BLVRA, BLVRB, BMP4, BNC2, BNIP3, BOC, BRIX1, C11orf24, C11orf87, C14orf132, C1R, C1RL, C1S, C1orf198, C3orf70, C5orf24, C6orf141, CA5B, CACNB3, CADPS2, CALD1, CALHM5, CALM1, CAMK2N1, CAPG, CASK, CASP2, CAV2, CAVIN3, CCDC110, CCDC136, CCDC167, CCDC190, CCDC3, CCDC50, CCDC81, CCND2, CCNG1, CCNYL1, CD163L1, CD36, CD58, CD59, CD68, CD9, CD93, CDC25B, CDC42EP4, CDCA4, CDH13, CDK2AP2, CDK5R1, CDKN3, CDR2L, CEBPD, CENPU, CERS6, CFAP96, CFH, CGNL1, CH25H, CHCHD10, CHIC2, CHST3, CHST7, CHSY1, CHSY3, CHTOP, CILK1, CITED2, CKS1B, CLASP2, CLDN11, CLDN23, CLEC3B, CLIC3, CLMP, CMBL, CMKLR2, CNKSR3, CNRIP1, CNST, CNTN3, COL14A1, COL18A1, COL22A1, COL4A1, COL4A2, COL4A5, COL5A1, COL5A2, COL5A3, COL6A3, COL8A1, COLGALT2, COMMD2, COQ2, CORO1C, COX20, COXFA4L2, CPE, CPXM1, CPXM2, CRACR2B, CREB3L2, CRIM1, CRIP1, CRIP2, CROT, CRYAB, CSDC2, CSMD2, CSPG4, CSRNP1, CSRP2, CTCFL, CTNS, CTPS1, CTSA, CTSB, CTXN1, CXCL6, CXXC5, CYB5A, CYFIP2, CYP27A1, CYTH2, CYTH3, CYTIP, DAAM2, DACT1, DAGLB, DBNDD2, DCK, DCN, DDAH1, DDIT4L, DDX39A, DENND2A, DHRS3, DIAPH3, DLC1, DLGAP4, DMPK, DNAJC9, DNM1L, DOCK5, DOCK7, DPH5, DPP4, DR1, DRAM1, DSP, DTWD1, DUSP23, DUSP5, DYNLT3, DYRK2, DYSF, E2F7, EBF1, EBNA1BP2, EBPL, ECI2, ECM2, EDIL3, EDN1, EFHD1, EFHD2, EGF, EHD3, EIF4E2, ELAPOR2, ELN, ELOVL5, EMC9, EML1, ENAH, ENDOD1, ENDOG, ENO1, ENO2, ENPP1, ENTPD1, ENTREP3, EPHA2, EPHA4, EPHB1, EPOP, EPS8, ERCC6, ESAM, ETS1, EVA1A, EVA1C, EYA1, EYA2, F3, FADD, FADS1, FADS3, FAIM2, FAM156B, FAM167A, FAM180A, FAM20A, FAM20C, FAM89A, FAR1, FASN, FAT1, FBLN1, FBLN5, FBN1, FBN2, FCHSD2, FEM1B, FEM1C, FEN1, FGD4, FGF1, FGF13, FGF2, FGF7, FH, FHIP2A, FHOD1, FLI1, FLRT3, FMN2, FN1, FNBP1L, FNIP2, FOXC2, FOXD1, FOXE1, FOXF1, FOXS1, FRMD4A, FST, FSTL3, FTH1, FTSJ1, FUT8, FYN, FZD2, G6PD, GABARAPL1, GADD45B, GADD45GIP1, GALM, GALNT12, GALNT16, GAS1, GAS6, GATA2, GBE1, GBGT1, GBP2, GCLC, GCLM, GDF15, GEM, GFPT2, GINS2, GJA4, GK, GLB1L, GLCE, GLIPR1, GLMP, GLRX, GLRX5, GNG2, GNPDA1, GNPNAT1, GPC4, GPR137B, GPR183, GPR21, GPRC5A, GPSM2, GPX4, GSE1, GTSE1, GULP1, H1-0, H4C3, HACD1, HAPLN3, HBEGF, HDHD5, HEBP1, HEBP2, HECW2, HEG1, HENMT1, HEPH, HES4, HEY2, HEYL, HGF, HHIP, HIBADH, HIF1A, HIVEP1, HK2, HMG20B, HMOX1, HNRNPH3, HOPX, HOXA13, HOXA5, HOXD1, HRH1, HS1BP3, HSD17B11, HSD17B6, HSPA2, HSPB2, HSPB7, HSPB8, HTR2B, HTRA1, ICAM1, ICMT, ID4, IDH1, IDNK, IFFO2, IFI6, IGFBP3, IGFBP6, IL17B, IL1RAP, IL6ST, IL7, IMPA2, INKA1, INKA2, INO80C, INPP4B, INTS8, IPO5, IRS1, ISL1, ISOC1, ITGA10, ITGA11, ITGA2, ITGA3, ITGA7, ITGA8, ITGB5, ITGBL1, ITPKA, JADE2, JAG1, KATNAL1, KAZALD1, KCNE4, KCNG1, KCNJ2, KCNMA1, KCNMB1, KCNT2, KCTD12, KCTD16, KCTD20, KCTD5, KDM2A, KHDRBS3, KIAA0513, KIAA1549L, KIAA1671, KIF11, KIF2C, KIF4A, KIT, KITLG, KLF13, KLF2, KLHDC3, KLHDC8B, KLHL13, KLHL30, KLHL5, KRT13, KRT80, KRT86, LACTB, LACTB2, LAMA2, LAMA4, LAMB1, LANCL2, LASP1, LAYN, LCE2A, LDHA, LGALS3, LGMN, LHFPL2, LIFR, LIMCH1, LIMS1, LIMS2, LINGO1, LMO4, LOXL3, LPAR1, LPIN1, LRCH2, LRFN5, LRIG1, LRIG3, LRP12, LRRC32, LRRC75B, LRRC8A, LRRC8D, LSAMP, LSS, LTBP3, LTBP4, LTBR, LUM, LXN, LY6E, LZTS1, MAGEE1, MALL, MAMDC2, MAN1A1, MANSC1, MAP2K1, MAP3K1, MAP3K7CL, MARCHF4, MARCKSL1, MARK1, MASP1, MATN2, MCAM, MCM2, MCM3, MCM5, MCUB, MDFIC, MDK, ME1, MECOM, MED4, MEDAG, MEF2C, MEF2D, MEGF6, MEIS1, MEIS2, MET, MEX3B, MFSD1, MFSD6, MGLL, MICAL2, MID1, MIS12, MKX, MMD, MMP11, MN1, MOB3B, MOB4, MOCOS, MOCS1, MORF4L1, MOSPD1, MOXD1, MPRIP, MPZL1, MRAP2, MRGPRF, MRM3, MSN, MSRB3, MTARC1, MTCL2, MTFP1, MTMR2, MTMR9, MTRF1L, MUSTN1, MYH11, MYH9, MYLIP, MYO1B, MYO1D, MYO1E, MYOF, MYOZ1, MZT1, NAA30, NABP1, NAMPT, NAP1L3, NAV2, NBL1, NCALD, NDE1, NEDD9, NEK7, NES, NFE2L2, NFIX, NFKBIA, NGF, NINJ1, NIPA1, NKD2, NKIRAS2, NKX3-1, NLGN1, NOTCH3, NPAS1, NPW, NR1H3, NR2F1, NRAS, NREP, NRP1, NRXN2, NRXN3, NT5C3A, NT5DC2, NTF3, NTN4, NTNG1, NTRK2, NUAK1, NUCB2, NUDT1, NUF2, NUSAP1, NXN, OCIAD2, ODAD2, OLFM2, OLFML2B, OLFML3, ORMDL3, OSBPL10, OSBPL9, OSGIN2, OSR1, OSTF1, OSTN, OTULINL, OXCT2, OXSR1, OXTR, P4HA1, PAMR1, PARP1, PARP9, PBX3, PCDH10, PCDH17, PCGF5, PCNT, PCOLCE, PDE1A, PDE1C, PDE3A, PDE5A, PDE7B, PDE8B, PDGFA, PDGFRB, PDGFRL, PDIA5, PDK3, PDLIM5, PDPN, PDXP, PDZRN4, PEA15, PEAR1, PEDS1, PELI1, PERP, PFKFB4, PFKP, PGAM1, PGAM4, PGBD3, PGD, PGK1, PGM2, PGM5, PHLDA1, PICALM, PIK3IP1, PIMREG, PIR, PITPNC1, PKD2, PKIA, PKNOX2, PLAAT4, PLAC9, PLAGL1, PLAT, PLCXD1, PLD3, PLEKHG2, PLEKHG3, PLEKHH2, PLK2, PLOD1, PLPP3, PLPPR4, PLS3, PLTP, PLXDC1, PLXND1, PMEPA1, PODN, PODXL, POLE3, PPARG, PPFIA4, PPFIBP2, PPM1H, PPME1, PPP1R13L, PPP1R14A, PPP1R14B, PPP1R18, PPP2R5A, PPP3CC, PRDM1, PRDM8, PRICKLE1, PRICKLE2, PRKAB2, PRKAG2, PRKCH, PRNP, PROS1, PRR16, PRR5, PRRG1, PRRT3, PRSS12, PSG1, PSG3, PSG4, PSG5, PSG6, PSG9, PSME3, PTGDS, PTGER1, PTGER2, PTGES, PTGFRN, PTGR3, PTK2, PTK7, PTPRK, PTPRO, PURB, PUS7, PYCARD, QPCT, QPRT, RAB26, RAB29, RAB2B, RAB33A, RAB8B, RABGAP1, RARA, RARB, RARRES1, RARRES2, RASGRP1, RASL11A, RASL12, RCAN2, RDH10, RDH5, REEP1, REEP2, RELN, RERG, RERGL, REV3L, RFC4, RGS10, RGS16, RGS17, RGS2, RGS20, RGS4, RGS5, RGS7, RHBDD2, RHOB, RHOBTB3, RHOJ, RIMKLB, RIT1, RND3, RNF11, RNF115, RNF141, RNF144A, RNF144B, RNF182, RNGTT, RPL13, RPL39L, RPS6KA6, RPS7, RRAS2, RTN1, RUSC2, S100A3, S1PR1, S1PR3, S1PR5, SACS, SASH1, SAT1, SCARA3, SCARB1, SCD, SCG2, SCHIP1, SCPEP1, SCUBE3, SDC2, SDC4, SEL1L2, SELENBP1, SELENOW, SEMA3A, SEMA3B, SEMA3C, SEMA4B, SEMA5A, SEMA5B, SEMA6A, SEPTIN11, SEPTIN5, SEPTIN7, SERPINB2, SERPINE1, SERPINF1, SERTAD1, SERTAD4, SFRP1, SGCA, SGCD, SGO2, SH3KBP1, SH3PXD2A, SH3RF1, SHISA2, SHROOM3, SIX4, SLC15A3, SLC16A3, SLC16A4, SLC18B1, SLC1A4, SLC20A2, SLC24A3, SLC25A22, SLC25A4, SLC29A1, SLC29A2, SLC2A1, SLC2A12, SLC2A6, SLC30A3, SLC31A1, SLC35C1, SLC38A6, SLC39A11, SLC39A8, SLC44A2, SLC6A15, SLC7A1, SLC7A7, SLC8B1, SLC9A9, SLIT2, SLIT3, SMAD3, SMAD6, SMAD7, SMARCB1, SMARCD3, SMCO4, SMPDL3A, SMYD2, SNAI2, SNCA, SNCAIP, SNTA1, SNTB1, SNX11, SNX25, SOCS2, SOD2, SORBS2, SORT1, SOX11, SOX15, SOX4, SPATA18, SPATA20, SPATA7, SPATS2L, SPC25, SPDL1, SPECC1, SPEN, SPINT2, SPIRE1, SPP1, SPRYD3, SPTLC3, SQSTM1, SREBF1, SRGAP1, SSX2IP, ST3GAL1, ST3GAL5, STAMBPL1, STARD10, STAT1, STAT4, STC2, STEAP2, STING1, STK32B, STK38, STK38L, STMN1, STOM, STRADB, STX2, SUGCT, SUN2, SUSD6, SVEP1, SYDE1, SYNGR1, SYNPO2, SYPL2, TAF10, TAF1D, TAF9B, TAGLN2, TBL1X, TBX3, TCEAL3, TCF21, TDG, TENT5B, TERF1, TFAP2A, TGFBR2, TGFBR3, TGM1, TGM2, THBS1, TICAM2, TIMM10, TIMM8B, TIMP4, TINAGL1, TIPARP, TKT, TLE1, TLE4, TLN1, TLR4, TM7SF2, TMBIM1, TMEM106B, TMEM109, TMEM140, TMEM154, TMEM158, TMEM176A, TMEM176B, TMEM26, TMEM35A, TMEM45A, TMEM51, TMEM54, TMEM91, TMOD1, TMSB15A, TMT1A, TMTC1, TNFAIP8, TNFRSF14, TNFRSF19, TNS1, TPI1, TPM1, TPMT, TPST1, TPST2, TPX2, TRAF5, TRAK1, TRAM1L1, TRAM2, TRANK1, TRIB1, TRIB2, TRIM2, TRIM32, TRIP10, TROAP, TRPC6, TSC22D3, TSHZ1, TSPAN2, TSPAN5, TSTD1, TTC39C, TUBA1C, TUBA3D, TUBB4B, TUSC1, TWIST2, TXNRD1, TYRO3, UACA, UBASH3B, UBE2L6, UBE2N, UCK2, UGDH, UGP2, UHRF1, UPF3A, USP53, VAMP5, VEGFC, VGLL3, VGLL4, VTN, WDR70, WNT2, WSB2, XAF1, XXYLT1, YIF1B, YWHAH, ZCCHC24, ZEB2, ZFHX3, ZFHX4, ZFP36L2, ZNF154, ZNF219, ZNF22, ZNF362, ZNF365, ZNF423, ZNF521, ZNF532, ZNF581, ZNF671

Column: 13046_2025_3578_MOESM4_ESM.xlsx-Table_S6-Buechler_PanFibroblast_lung_NPNT_alveolar
Genes (428): A2M, ABCA6, ABCA8, ABI3BP, ADAM9, ADAMTS1, ADAMTS8, ADARB1, ADH1B, AHR, AIG1, AKAP12, AKAP9, ALDH1A1, ALDH2, ALDH6A1, ANGPT1, ANGPTL1, ANO6, ANTXR1, ANXA6, AOC3, APCDD1, APLP2, ARHGDIB, ARL6IP5, ARRDC3, ATRAID, BCL6, BMP5, C16orf89, C1QTNF7, C1RL, C1S, C7, CALCOCO2, CALM1, CALM2, CAMK2N1, CANX, CAT, CAV1, CAV2, CBR1, CBX6, CCBE1, CCDC102B, CCDC47, CD302, CD4, CD46, CD59, CD81, CD82, CDC42, CDH11, CDO1, CDS2, CEBPD, CELF2, CERS2, CES1, CFD, CFH, CHP1, CHPT1, CHRDL1, CITED2, CKB, CNBP, CNN2, COL15A1, COL6A6, COL8A1, COMT, CPED1, CPNE3, CRIM1, CRIP2, CSRP1, CYB5R1, CYB5R3, CYP20A1, CYP27A1, CYP7B1, DAAM1, DAZAP2, DCN, DCXR, DDIT3, DDX17, DDX6, DHRS3, DKK3, DNAJC3, DOCK4, DPT, DPYD, DPYSL2, DST, DUSP6, DYNC2LI1, ECH1, ECHDC2, ECM2, EDNRA, EEF1G, EGFL6, EIF4EBP2, ELN, EMP2, ENG, ENPP2, EPAS1, EPM2AIP1, ETV1, EZR, F10, FAM13A, FAT4, FBLN1, FBLN5, FCGRT, FEZ1, FGFR4, FHL1, FILIP1, FMO2, FMO3, FMOD, FN1, FNIP1, FOXF2, FOXO3, FRMD4B, FRZB, FXYD1, FXYD6, G0S2, GABARAP, GADD45A, GADD45G, GAS7, GDF10, GLG1, GLUL, GNAI1, GNPTG, GOLIM4, GPC3, GPM6B, GPX3, GSTK1, GSTM3, GSTM5, GYG1, GYPC, H6PD, HGF, HMCN1, HMGN2, HMGN3, HNRNPH1, HOXA3, HSD11B1, HSD17B12, HSPB6, ID2, IFNGR1, IGSF10, IL16, IL6ST, INMT, INSR, IRF2BP2, IRS2, ITGA1, ITGA8, ITGBL1, ITIH5, ITM2B, ITPR1, KANK2, KAT6B, KAZN, KCNS3, KCTD12, KITLG, KLHL24, LAMA2, LAMA4, LAMB1, LAPTM4A, LBH, LGMN, LIFR, LIMCH1, LIMS1, LITAF, LMBRD1, LMCD1, LMO4, LPAR1, LRP1, LRPAP1, LSAMP, LTBP1, LTBP2, LTBP4, LUM, LURAP1L, MACF1, MAF, MAL, MAMDC2, MAN1A2, MAOB, MARCKS, MAST4, MATR3, MDFI, MDM4, MEIS1, MEOX2, MFAP4, MGLL, MGP, MLXIP, MMP2, MMP23B, MOXD1, MSRB2, MXRA7, MYH10, MYLK, MYO10, NAPA, NDN, NDNF, NDRG2, NEDD9, NEXN, NFIA, NFIB, NFIX, NGRN, NKD2, NOTCH2, NPC2, NPNT, NR2F1, NR2F2, NR3C1, NRP1, NUCKS1, OLFML1, OLFML3, OSBPL9, PALLD, PAPSS2, PCDHGC3, PDE4D, PDE5A, PDK4, PDS5B, PEAK1, PEBP1, PEMT, PER1, PER2, PHACTR2, PIEZO2, PIK3R1, PKN2, PLAC9, PLEKHA5, PLEKHH2, PLS3, PLSCR4, PLTP, PLXDC2, PMP22, POLR2A, POR, PPM1K, PPP1CB, PPP1R14A, PRDM6, PRELP, PRG4, PRKG1, PRNP, PSAP, PTGDS, PTGER4, PTGIR, PTPRD, PTPRS, QSOX1, RAB8B, RAP2B, RASGEF1B, RASL12, RASSF2, RBMS3, RECK, RERG, RGCC, RGL1, RGN, RHBDD2, RHOJ, RIN2, RNASE4, RNF13, ROBO1, ROBO2, ROCK2, RORA, RUNX1T1, S1PR2, SAMHD1, SCARB2, SCGB3A1, SCN7A, SCPEP1, SDHD, SECISBP2L, SERINC1, SERINC3, SERINC5, SERPINA3, SERPINB9, SERPING1, SESN3, SETBP1, SFTPC, SGCA, SGCD, SH3D19, SLC1A5, SLC29A1, SLC35A1, SLC38A2, SLC38A5, SLC39A1, SLC40A1, SLC44A2, SLIT2, SLIT3, SMARCA2, SMARCC2, SMARCD2, SMIM14, SMPDL3A, SOD3, SPARCL1, SPINT2, SPON1, SPRY1, SPTBN1, SRGAP1, SRGN, ST3GAL4, STAT2, STEAP2, STON2, SULT1A1, SUN2, SVEP1, SYNE1, TACC1, TAGLN2, TANC1, TBC1D2B, TBL1XR1, TBX2, TCF21, TCF4, TERF2IP, TFPI, TGFBR3, TGM2, THRAP3, THUMPD1, TIMP3, TLE5, TLN1, TMBIM1, TMED4, TMEM245, TMEM47, TMEM59, TMEM9, TMOD3, TMT1A, TMTC3, TNFSF13B, TNRC6B, TNS1, TNXB, TOB1, TPCN1, TSC22D1, TSC22D3, TSPAN3, TSPAN4, TSPAN8, TSPYL1, TTC19, UACA, USP22, USP53, VGLL3, VSTM4, WASF2, WNT2, WSB1, ZBTB16, ZBTB20, ZEB2, ZFHX3, ZFP36L2, ZKSCAN1, ZMIZ1, ZNF106, ZNF302, ZYX

Column: 13046_2025_3578_MOESM4_ESM.xlsx-Table_S6-Buechler_PanFibroblast_lung_PI16_adventitial
Genes (771): ABCA8, ABCA9, ABCC9, ABCE1, ABCF2, ABHD5, ABI3BP, ABL1, ABL2, ABLIM1, ACADVL, ACKR3, ACLY, ACSL4, ACTB, ACTG1, ADAM33, ADAMTS1, ADAMTS15, ADAMTS4, ADAMTSL4, ADD3, ADGRD1, ADH1B, ADIRF, ADRM1, ADSS2, AFF4, AFG3L2, AGO2, AHCTF1, AHNAK, AHR, AHSA1, AKAP12, AKIRIN1, AKIRIN2, AKR1C1, AKR1C2, AKR1C3, ALDH1A3, ALDOA, ALG13, ALKBH2, AMD1, ANGPTL1, ANGPTL4, ANK2, ANXA1, ANXA2, ANXA5, AOX1, APLP2, APOD, APP, APPL1, ARC, ARF1, ARHGAP10, ARID5B, ARL4D, ARL5A, ARL6IP1, ARPC5L, ASS1, ATP13A3, ATP1A1, ATP1B3, ATP6V0C, B4GALT1, BAG1, BAIAP2, BAZ1A, BCCIP, BCHE, BCL3, BDKRB1, BDKRB2, BIN1, BMERB1, BNIP2, BOC, BRIX1, BST1, BTG3, BZW1, BZW2, C16orf89, C1QBP, C1QTNF3, C1orf21, C3, C7, CAB39L, CADM3, CALHM2, CAMK1, CAPN2, CBLB, CBR3, CCDC47, CCDC80, CCDC85B, CCL2, CCN5, CCND2, CCNH, CCNT1, CCPG1, CCT2, CCT3, CCT4, CCT5, CCT6A, CCT7, CCT8, CD200, CD248, CD302, CD34, CD44, CD55, CD59, CD68, CD74, CDC42EP2, CDC42EP4, CDC42SE1, CDK17, CDKN1A, CEBPD, CEBPZ, CELF2, CENPW, CFB, CFD, CFH, CFI, CHD1, CHRDL1, CILP, CKB, CLCF1, CLDN11, CLDND1, CLEC3B, CLINT1, CLIP1, CLTB, CLU, CNBP, CNN1, COL14A1, COQ10B, COTL1, CPE, CPQ, CPXM1, CPXM2, CPZ, CRABP2, CREB5, CREG1, CREM, CRIP1, CRISPLD2, CRTAP, CSNK1A1, CSNK1D, CST3, CTNNAL1, CTSF, CTSH, CTSL, CXCL12, CYBRD1, CYCS, CYP1B1, CYSTM1, DAB2, DBN1, DCBLD2, DCLK1, DCN, DCUN1D5, DDAH2, DDOST, DDX18, DDX21, DDX24, DDX27, DDX3Y, DDX5, DHRS3, DHX15, DHX36, DIMT1, DKC1, DNAJA1, DNAJA2, DNAJB9, DNAJC2, DNMBP, DNTTIP2, DOK5, DUSP5, DUSP6, EBF1, EBNA1BP2, EEF1G, EFEMP1, EGFR, EGR3, EIF1, EIF1AX, EIF1B, EIF2S1, EIF3A, EIF3J, EIF3M, EIF4A1, EIF4A3, EIF4E, EIF4G1, EIF4G2, EIF5, EIF5A, EIF5B, ELF1, ELL2, ELOVL5, EMD, EMILIN2, EMP1, EMP3, ENO1, EPB41L3, EPHX1, EPS8, ERRFI1, ESYT2, ETF1, EVA1C, EXOSC4, F10, F3, FAIM2, FAM180A, FAT1, FBL, FBLN1, FBLN2, FBLN5, FBN1, FCGRT, FEM1C, FERMT2, FGF2, FGF7, FGFR1, FHL1, FHL2, FILIP1, FKBP1A, FLNC, FOSL1, FOSL2, FST, FSTL1, FSTL3, FUNDC2, FUS, FXYD1, FXYD5, FZD4, G3BP1, GABARAP, GABARAPL1, GABPB1, GART, GAS7, GATA6, GBE1, GCLM, GFPT2, GFRA1, GLIS3, GLUL, GNB2, GNG11, GNG12, GNL2, GNL3, GNPNAT1, GNPTG, GNS, GPATCH4, GPCPD1, GPNMB, GPRC5A, GPX3, GRPEL1, GRWD1, GSN, GSPT1, GSTM3, GSTM5, GTF2B, GTPBP4, GUSB, GYPC, H2AX, HAS1, HAS2, HEG1, HIF1A, HIGD1A, HIPK3, HLA-DRB1, HMGA1, HMOX1, HNRNPA0, HNRNPA2B1, HNRNPAB, HNRNPDL, HNRNPF, HNRNPH3, HNRNPK, HNRNPU, HRH1, HSD3B7, HSP90AB1, HSPA14, HSPA4, HSPA9, HSPB6, HSPB8, HSPD1, HSPE1, HSPH1, HTRA3, HYCC1, IDI1, IFI16, IFITM2, IGF1, IGF2, IGFBP4, IGFBP5, IGFBP6, IGSF10, IL11RA, IL1R1, IL33, IL6ST, ILF2, IMP4, INPP1, INSIG1, IPO7, ITGA5, ITIH5, ITM2A, ITM2B, IVNS1ABP, JAG1, JMJD1C, KAZN, KCTD20, KDM6B, KLF3, KLF4, KLF9, KLHL21, KPNA2, KPNA4, LAMB2, LAMC1, LARP4, LARP6, LDHA, LDLR, LEPR, LGALS3, LHFPL2, LIMA1, LMNA, LRP1, LRRC59, LRRN4CL, LSP1, LTBP4, LTBR, LXN, LYAR, MAFF, MAP1B, MAP2K1, MAP2K3, MAP3K8, MAPK1IP1L, MAPRE1, MAT2A, MBNL1, MEDAG, MEST, METAP2, METRNL, MFAP5, MFSD1, MGAT1, MGP, MGST1, MIF, MLF2, MLLT11, MPZL1, MRGPRF, MRTO4, MSX1, MT1A, MT1E, MT1M, MT1X, MT2A, MTCH1, MTHFD2, MYC, MYO1E, NAA15, NAA50, NABP1, NAMPT, NAPA, NCALD, NDEL1, NDRG1, NEGR1, NFATC1, NFE2L2, NFIA, NFIB, NFIL3, NGDN, NGRN, NIFK, NIP7, NME1, NME2, NNMT, NOB1, NOLC1, NOP16, NOP2, NOP56, NOP58, NPM1, NR4A1, NR4A3, NRIP1, NT5E, NUCLEOLIN, NUDT4, NUFIP2, NUP153, NUP98, NXT1, OAF, OGN, OSMR, OSR1, PA2G4, PAICS, PAK1IP1, PAK2, PAMR1, PCBP1, PCBP2, PCGF5, PCOLCE2, PCYOX1, PDE4D, PDGFRL, PDK4, PDLIM4, PEA15, PER1, PFDN2, PFKP, PGD, PHF20, PHGDH, PHLDB1, PHLDB2, PI16, PID1, PIGT, PIM1, PIM3, PITHD1, PITPNB, PLA2G2A, PLA2G5, PLAAT3, PLAC9, PLAUR, PLBD1, PLIN2, PLSCR1, PLSCR4, PLTP, PLXDC1, PNN, PNO1, PNPLA2, PNPLA8, PNRC1, PODN, POLR1C, POLR1E, PPIA, PPP2R2A, PPRC1, PPTC7, PRCP, PRDX1, PRDX3, PRDX6, PROS1, PRRC2C, PSAP, PSMA6, PSMD11, PSMD12, PTBP1, PTGDS, PTGES3, PTGIS, PTP4A1, PTPRS, PTRH2, PTX3, PUF60, PXDC1, PXN, RAB7A, RABGEF1, RAD23B, RAMP2, RAN, RANBP2, RARRES1, RBM25, RBM39, RBM4, RBMS1, RDH10, REL, REXO2, RFK, RHEB, RHOQ, RIOK1, RLF, RNASE4, RNF13, RNF149, RNH1, RNPS1, RPF2, RRP1, RRP15, RSL1D1, RSPO3, RTN3, RTN4, S100A10, S100A16, S100A4, SAFB2, SAMHD1, SAT1, SBDS, SCAF4, SCARA3, SCARA5, SCGB3A1, SCML1, SCPEP1, SDC4, SDCBP, SDHD, SEH1L, SELENBP1, SEMA3B, SEMA3C, SERBP1, SERPINE1, SERPINF1, SERPING1, SERTAD2, SF1, SFPQ, SFRP1, SFRP2, SFRP4, SGCE, SGK1, SH3BGRL3, SH3BP5, SLBP, SLC16A1, SLC16A7, SLC19A2, SLC20A1, SLC25A32, SLC25A33, SLC25A4, SLC25A5, SLC2A3, SLC3A2, SLC43A3, SLC4A7, SLFN11, SLIT3, SLPI, SMAD3, SMCHD1, SMG1, SMIM14, SMOC2, SMS, SNED1, SNRPA, SNRPB, SNRPD1, SNU13, SNX21, SNX9, SOAT1, SPAG9, SPARCL1, SPRY2, SPSB1, SPTAN1, SPTBN1, SPTSSA, SQSTM1, SRGAP1, SRGN, SRM, SRPX, SRSF1, SRSF2, SRSF5, SRSF7, SS18L2, ST3GAL1, STAT3, STEAP1, STEAP2, STIP1, STK17A, STK40, STOM, STRAP, STX12, STXBP1, SULT1A1, SVEP1, SYNCRIP, TAGLN2, TASOR2, TCERG1, TCN2, TCP1, TFAM, TFPI, TFPI2, TFRC, TGFBR2, TGFBR3, TGIF1, TGS1, THBS1, TIMM23, TIPARP, TKT, TMED5, TMEM165, TMEM176A, TMEM70, TNFAIP6, TNFRSF12A, TNFRSF1A, TNRC6C, TNXB, TOMM40, TOMM5, TOP1, TPM3, TPPP3, TRAF4, TRIB1, TRIO, TRIOBP, TRIP10, TRMT10C, TSC22D2, TSHZ2, TSR1, TUBA1B, TUBA1C, TUBB2A, TUBB2B, TUBB3, TUBB4B, TUBB6, TWIST2, TXLNG, TXN, TXNRD1, UAP1, UBA2, UBAP1, UBE2D3, UBE2N, UBE2V1, UBE3A, UCK2, UGDH, UGP2, UQCRFS1, USP10, USP12, USP15, USP36, USP53, UTP18, VAPA, VASN, VAT1, VEGFA, WAPL, WDR1, WDR43, WDR45B, WDR74, WT1, XBP1, XRCC6, YBX3, YTHDF2, YWHAB, YWHAE, YWHAG, YWHAZ, ZBTB16, ZC3H11A, ZC3H15, ZDHHC9, ZFAND5, ZFP36L1, ZFP36L2, ZNF331, ZNF385A, ZNF593, ZNF800, ZPR1, ZSWIM6, ZYX

Column: 13046_2025_3578_MOESM4_ESM.xlsx-Table_S6-Buechler_PanFibroblast_PDAC_LRRC15
Genes (467): A1BG, ACTA2, ACTB, ACTG1, ACTN1, ADAM12, ADAMTS12, ADRA2A, AEBP1, AK1, ALDH18A1, ALDH1B1, ANGPTL2, ANKH, ANKRD37, ANOS1, ANTXR1, ANXA2, APOD, ARF4, ARL2BP, ARL4C, ARMCX2, ASPN, ATF3, ATP6V0C, BACE2, BAG3, BASP1, BCAS2, BCAT1, BGN, BHLHE40, BMP1, BRD2, BST2, BTG2, C11orf24, C18orf32, C1QTNF1, C1QTNF3, C1QTNF6, C1QTNF7, C1orf198, CACYBP, CADM1, CALD1, CALU, CAMTA2, CAPG, CCN1, CCN2, CCN4, CCN5, CCND1, CD276, CD55, CD68, CD83, CD9, CD99, CDC42EP3, CDKN1A, CDKN2A, CERCAM, CH25H, CHN1, CHPF, CHST14, CILP2, CKAP4, CLEC11A, CLIC4, CMTM3, CNN2, CNN3, CNTN1, COL10A1, COL11A1, COL12A1, COL1A1, COL1A2, COL5A2, COL8A1, COL8A2, COLGALT1, COMP, COPS8, COX16, CPE, CPZ, CREB3L1, CRISPLD1, CRTAP, CRYAB, CSRNP1, CSRP2, CTHRC1, CTNNB1, CTSB, CTSK, CTSZ, CXCL2, CXCL3, CYP26A1, DAP, DDIT4, DIO2, DNAJA1, DNAJA4, DNAJB1, DNAJB4, DNAJB6, DPYSL3, DSG2, DUSP1, DUSP10, DYNLT3, EDIL3, EDNRA, EEF1A1, EEF1G, EFEMP2, EGFL6, EGR1, EGR2, EGR3, EIF2S3, EIF4A3, ELL2, EOLA2, EPHA3, ERN1, FAM3C, FAP, FBLN2, FBXO32, FIBIN, FKBP10, FKBP4, FKBP7, FKBP9, FN1, FNDC1, FOS, FOSB, FOXP1, FSCN1, FTSJ1, FZD1, GABARAP, GADD45B, GALNS, GAPDH, GAS1, GAS6, GASK1B, GDI1, GEM, GGT5, GJA1, GJB2, GLA, GLMP, GLT8D1, GLT8D2, GLUL, GNG10, GOLM1, GOPC, GPC1, GPX7, GPX8, GREM1, GRP, H1-0, H2AX, H3-3B, HAPLN3, HCFC1R1, HERPUD1, HES4, HLA-B, HLA-C, HMGN4, HOXA5, HOXB2, HOXB5, HS3ST3A1, HSP90AA1, HSP90AB1, HSPA1A, HSPA1B, HSPA2, HSPA5, HSPA6, HSPA8, HSPB1, HSPD1, HSPE1, HSPH1, HTRA1, ID1, ID3, ID4, IDS, IER2, IER3, IER5, IFFO1, IFI27, IFI6, IFRD1, IFT52, IGFL2, IL32, ILK, INHBA, IRS2, ISLR, ITGA11, ITGB5, ITGBL1, ITPRIP, JMJD6, JUN, JUNB, KCNE4, KDELR2, KDELR3, KIAA1217, KIF26B, KIFAP3, KLF10, KLF6, LAMP5, LDOC1, LEF1, LMCD1, LMO7, LOXL1, LOXL2, LRRC15, LUM, MAFB, MAFF, MAGED1, MAGED2, MAPRE2, MARCKSL1, MARVELD1, MATN3, MBOAT2, MDK, MFAP2, MICAL2, MID1, MIF, MITF, MMP11, MMP14, MMP19, MMP2, MORF4L2, MSRB3, MXRA5, MXRA8, MYH9, MYL9, NDUFA12, NEK6, NET1, NFKBIA, NFKBIZ, NGRN, NLGN4X, NME2, NOX4, NPTX2, NR4A1, NR4A2, NR4A3, NREP, NRP2, NT5E, NTM, NUAK1, NXN, OLFML2B, OLFML3, OMD, OSR2, P3H1, P3H4, P4HA1, P4HA3, P4HB, PABPC1, PALLD, PAM, PAPSS1, PARVA, PCOLCE, PCSK5, PDGFC, PDGFRL, PDK3, PDLIM3, PDLIM5, PDLIM7, PEA15, PERP, PFN2, PGK1, PKM, PLK2, PLK3, PLOD1, PLOD2, PMAIP1, PMEPA1, PML, PODNL1, POSTN, PPIC, PPP1R15A, PRDX4, PRELP, PRRX1, PRSS23, PTGER3, PTK7, PTP4A1, PTPN14, PTTG1IP, PYCR1, RAB23, RAB31, RAI14, RASD1, RBM3, RCAN2, RCN1, RCN3, RERG, RGCC, RGS16, RGS2, RGS3, RHOA, RHOB, RHOD, RIN2, RNF144A, ROR2, RPN1, RUNX2, SCARF2, SDC1, SEC13, SEPTIN11, SERPINH1, SERTAD1, SFRP2, SFRP4, SH3BGRL, SHISA4, SHISA5, SKIL, SLC12A8, SLC16A3, SLC38A5, SLC39A13, SLC39A14, SLC44A1, SLC66A3, SMAD1, SMCO4, SMIM3, SMOC2, SMYD3, SNAI1, SNAI2, SNX7, SORBS3, SPARC, SPATS2L, SPG21, SPHK1, SPOCK1, SPON1, SQSTM1, SRPX2, SSPN, SSR3, STK17B, SUGCT, SULF1, SULF2, SUMO3, SYAP1, SYT1, SYTL2, TAGLN, TCEAL7, TCF12, TCF4, TDRP, TENM3, TES, TGFB1I1, TGFBI, THBS2, THY1, TIMP3, TM9SF1, TMED2, TMEM109, TMEM119, TMEM200A, TMEM263, TMEM45A, TNFAIP3, TNFAIP6, TOB1, TOM1, TPBG, TPM1, TPM4, TPST2, TRIM59, TSC22D3, TSKU, TSPO, TSPYL2, TUBA1A, TUBA1B, TUBA1C, TUBB, TUBB2A, TUBB2B, TUBB3, TUBB4B, TUSC3, UBC, UBE2V1, UBQLN2, UBTD1, UNC5B, VAT1, VCAM1, VCAN, VGLL4, VIM, VOPP1, VSNL1, XBP1, YWHAZ, ZBTB21, ZC3H12A, ZEB1, ZFAND2A, ZFHX4, ZFP36, ZFP36L1, ZNF331, ZNF503

Column: 13046_2025_3578_MOESM4_ESM.xlsx-Table_S6-Chen_PRAD_CAF_0
Genes (32): ADGRF5, ARHGDIB, CA4, CALD1, CCDC102B, COL4A1, COX4I2, COXFA4L2, CPE, CPM, EPAS1, EPS8, GJC1, GUCY1A2, HIGD1B, HMGB1, IFITM3, IGFBP7, ITGB1, KLK3, LHFPL6, MYO1B, NOTCH3, PDGFRB, PPP1R14A, RGS5, SEPTIN11, SEPTIN7, SPARC, STEAP4, TMSB4X, TXNIP

Column: 13046_2025_3578_MOESM4_ESM.xlsx-Table_S6-Chen_PRAD_CAF_1
Genes (123): ABHD5, ADAMTS1, ADAMTS4, APOE, ARHGAP10, ARIH1, ATF3, ATF4, ATP5F1A, BAG3, BRD2, BTG1, BTG2, C11orf96, CA2, CCL2, CCNL1, CDC42EP4, CDKN1A, CEBPB, CEBPD, CRISPLD2, CSRNP1, CSRP2, DNAJA1, DNAJB1, DNAJB4, DUSP5, DYNLL1, EDNRB, EGR1, EGR2, EIF1, EIF4A1, EIF4A3, FOS, FOSB, FUS, GDF11, GEM, GJA4, GLA, H2AX, H3-3B, H4C3, HERPUD1, HES1, HEXIM1, HLA-C, HLA-E, HOPX, HSP90AA1, HSP90AB1, HSPA1A, HSPA1B, HSPA8, HSPB1, HSPH1, ID1, ID3, IER2, IL6, IRF1, IRF9, JPT1, JUN, JUNB, JUND, KDM6B, KLF2, KLF4, KPNA2, LMNA, LSMEM1, MAFF, MCL1, MIDN, MT1A, MT1E, MT1M, MT2A, MYC, MYLIP, NAMPT, NR4A1, NR4A2, OAZ2, OPA3, PABPC1, PHLDA1, PIM3, PLK3, PNRC1, PPP1R10, PPP1R15A, RBM8A, RGCC, RGS16, RHOB, SAT1, SEMA4A, SERTAD1, SERTAD3, SLC25A5, SLC25A6, SLC2A3, SLC3A2, SOCS3, SOX4, STAT3, TLCD2, TOB1, TUBA1A, TUBA1B, TUBB4B, UBB, UBC, UBE2S, VMP1, YBX3, ZFP36, ZFP36L1, ZSWIM4

Column: 13046_2025_3578_MOESM4_ESM.xlsx-Table_S6-Chen_PRAD_CAF_2
Genes (265): A2M, ABCA6, ABCA9, ABI3BP, ABLIM1, ADD3, ADH1B, AEBP1, AFDN, ALDH1A1, ANXA1, ANXA2, APOD, ARL4C, BHLHE41, BHMT2, BICC1, BMP4, BNC2, BOC, C14orf132, C1QTNF3, C1R, C1S, C3, C7, CCDC80, CCN2, CD34, CDC42EP3, CDH11, CDO1, CELF2, CERCAM, CES1, CFD, CFH, CGNL1, CHPF, CHRDL1, CILP, CLDN11, CLEC11A, CLMP, CLU, COL10A1, COL11A1, COL15A1, COL16A1, COL1A1, COL1A2, COL5A1, COL6A2, COL8A1, COLEC12, COMP, CPVL, CPXM1, CRABP2, CREB3L1, CREBZF, CST3, CTHRC1, CTSH, CTSK, CXCL12, CXCL14, CYBRD1, CYP1B1, DAB2, DCLK1, DCN, DHRS3, DIO2, DNAJC11, DPT, DPYSL3, EFEMP1, ELN, EPSTI1, F3, FAP, FBLN1, FBLN2, FBLN5, FBN1, FGF7, FGL2, FIBIN, FLRT2, FST, FTL, G0S2, GAS1, GAS7, GASK1B, GJA1, GPC3, GPNMB, GPX8, GSN, GSTM5, HMCN1, HPS5, HSD11B1, HSPA6, HSPG2, HTRA1, HTRA3, IGF1, IGF2, IGFBP3, IGFBP4, IGFBP5, IGFBP6, IL15RA, IL1R1, IL32, IL33, INHBA, INMT, ISLR, ITGA11, ITGBL1, ITM2A, ITM2B, JAM2, KCTD12, KLF5, LEPR, LGALS3, LOX, LOXL1, LPAR1, LRP1, LSAMP, LSP1, LTBP2, LTBP4, LUM, LXN, LY6E, MAN1A1, MATN2, MCUB, MFAP2, MFAP4, MFAP5, MGP, MGST1, MMP14, MMP2, MMP23B, MOXD1, MPZL1, MRC2, MXRA5, MXRA8, MYH10, NAV1, NBEAL1, NBL1, NDRG1, NEGR1, NFIX, NNMT, NOVA1, NOX4, NPC2, NR2F1, NT5E, NTM, NUMBL, OGN, OLFML3, OMD, PAM, PCDH9, PCOLCE, PCOLCE2, PCSK5, PDGFD, PDGFRA, PDGFRL, PDLIM4, PDPN, PI16, PID1, PLA1A, PLD3, PLTP, PLXDC2, PODN, POSTN, PPP3CA, PRELP, PRNP, PRSS23, PSAP, PTGDS, PTGFR, PTGIS, PTN, RARRES1, RARRES2, RCN3, RDH10, RNASET2, RNF217, RORB, S100A10, S100A11, S100A13, S100A16, S100A6, SAMD11, SBDS, SCARA5, SCN7A, SDC3, SDF4, SEC24D, SEMA3C, SERPINE2, SERPINF1, SFRP1, SFRP2, SFRP4, SGCD, SH3BP5, SH3D19, SHPK, SLC1A4, SLC6A6, SLPI, SMAD9, SMARCA2, SPOCK1, SPON1, SRPX, SSC5D, SSPN, STRA6, SUGCT, SULF1, SVEP1, THBS2, THSD4, TIMP1, TIMP2, TMEM119, TMEM176A, TMEM176B, TMEM45A, TMSB10, TNFSF10, TNFSF13B, TNXB, TSHZ2, TSKU, TWIST2, UCHL1, VCAN, VIT, ZFHX4

Column: 13046_2025_3578_MOESM4_ESM.xlsx-Table_S6-Chen_PRAD_CAF_3
Genes (80): ADAMTS12, ADAP2, ANXA6, ARPC2, ATP5F1C, BGN, BTF3L4, CADM1, CCR10, CCT3, CD248, CD59, CDC42EP1, CERS6, CFL1, CHN1, CLIC1, CLTA, COL18A1, CSPG4, CYBA, DCLK3, ECM1, EIF4EBP1, ELOVL2, ENPEP, FAT1, FOXS1, GAPDH, GIPC1, GLIPR2, GMFG, GNG11, GRN, GSTK1, GTF2F2, HEYL, HTR1F, IFI27, KCNE4, LAMC1, LDHB, LIMS1, LPL, LRRC32, MAGED2, MARCKSL1, MCAM, MEST, MRPS18B, MYL12A, NES, OLFML2A, OLFML2B, OSTC, PDLIM1, PFN1, PHPT1, PLAT, PLOD1, POLR2G, POMP, PPP1CA, PTPRE, RFTN1, RPL7A, RPLP0, RPS19, RPS7, SERPINH1, SF3B5, SLC29A1, TAGLN2, TGFB1I1, TPM4, TPPP3, TRIP6, VASP, ZBED6, ZNF428

Column: 13046_2025_3578_MOESM4_ESM.xlsx-Table_S6-Chen_PRAD_CAF_4
Genes (361): A1BG, ACAN, ACTA2, ACTB, ACTC1, ACTG2, ACTN1, ACTN4, ACVR1C, ADGRL3, ADIRF, AHNAK, AK1, AKAP1, AKAP6, AMD1, AMIGO2, ANAPC16, ANGPTL1, APLP2, AQP1, ARC, ARL2, ARPC1A, ARPC1B, ATP10A, BARD1, BCAM, BCAS4, BCL6, BMERB1, BRSK2, BTC, C12orf75, C1QTNF1, CALM2, CALM3, CAMK2G, CAMTA1, CAP2, CAPZA2, CASQ2, CAV2, CAVIN1, CAVIN3, CCDC107, CCDC3, CCDC69, CCDC9B, CCNI, CD151, CD164, CD46, CD82, CDH13, CDS2, CFL2, CHMP4B, CHURC1, CITED2, CKB, CLIC4, CNKSR3, CNN1, COX14, COX17, COX20, COX7A2L, CPEB4, CRIM1, CRIP1, CRIP2, CRYAB, CSDC2, CSDE1, CSRP1, CX3CL1, CYB5R3, DACT3, DAPK3, DEPP1, DES, DGKG, DIXDC1, DMKN, DMPK, DMTN, DNAJC18, DSTN, DTNA, DUSP1, DUSP22, DUSP26, DUSP3, EDIL3, EFHD1, EIF4A2, EIF4B, ELL2, ENAH, ENTPD1, EPDR1, ETFB, ETS2, EVA1C, FABP3, FADS3, FAM107B, FAM20C, FAU, FBXO32, FCMR, FHL1, FHL5, FLNA, FLNC, FOSL2, FOXC1, FOXC2, FXYD1, GABARAPL1, GADD45B, GADD45G, GFOD1, GJA5, GLUL, GMDS, GMPR, GPC6, GPRC5C, GULP1, GYG1, H2BC21, HACD1, HACD4, HADH, HOXB2, HRH2, HSDL2, HSF1, HSPB7, HSPB8, ID4, IFRD1, IGHMBP2, ILK, IMPA1, INPP5A, INTS6, IPO7, IRAG1, IRF2BP2, ITGA3, ITGA5, ITGA8, ITIH3, JPH2, KALRN, KCNA5, KCNAB1, KCNMA1, KCNMB1, KIF1B, KIF1C, LBH, LDB3, LDHA, LDOC1, LGI4, LGR6, LIMS2, LMOD1, LPP, LRRC2, MAOB, MAP3K7CL, MAP7D3, MAPRE2, MBNL1, MFGE8, MFHAS1, MKNK2, MMADHC, MOB2, MPDZ, MRAP2, MRGPRF, MRPL33, MSMB, MSRB3, MT1X, MTHFD2, MTSS1, MXI1, MYH11, MYL6, MYL9, MYLK, MYO1D, MYO9A, MYOCD, MYOM1, NAV2, NDFIP1, NDNF, NDUFAF2, NET1, NEXN, NFKBIZ, NIBAN1, NPNT, NPY1R, NR1H2, NR4A3, NRGN, NRIP2, NT5DC3, NTF3, NTRK2, NTRK3, NUDT4, NXF1, NXPH3, OAT, OSER1, P2RX1, PALLD, PBXIP1, PCDH10, PCP4, PCSK7, PDE4DIP, PDE5A, PDGFC, PDK4, PDLIM3, PDLIM7, PEG10, PGAM2, PGM5, PHLDA2, PHLDB2, PKM, PLN, PLP2, PLPBP, PLS3, PLXNB1, PM20D2, POLR2K, PPP1CB, PPP1R12A, PPP1R12B, PPP1R3C, PPP2R2B, PPP4R3B, PRDM16, PRUNE2, PTMA, RALY, RAMP1, RASL12, RASSF3, RBM24, RBPMS, RBPMS2, RCAN2, REEP1, RERGL, RGS3, RHOD, RNF150, RPL37A, RPLP1, RPS10, RPS21, RPS25, RPS27, RSL24D1, RYR2, SAMD4A, SAV1, SBSPON, SCARA3, SCUBE3, SCX, SDC4, SELENOM, SELENOW, SGCA, SH3BGR, SH3BGRL, SHISA4, SLC25A4, SLC38A1, SLC7A2, SLC8A1, SLCO5A1, SLMAP, SNCG, SNRNP25, SNTA1, SNX10, SOD3, SORBS1, SORBS2, SORL1, SORT1, SPEG, SPOP, SPRYD3, SUN1, SUN2, SUSD5, SVIL, SVIP, SYBU, SYNM, SYPL1, TAF7, TAGLN, TBC1D1, TEAD3, TENT5B, TENT5C, THRA, TIMP3, TMBIM1, TMEM123, TMEM160, TMEM38B, TMEM47, TMOD1, TNC, TOB2, TOMM7, TPD52L2, TPM1, TPM2, TRIM36, TSC22D1, TSPAN2, TSPO, TTLL7, TUBA4A, TUBB2A, TWSG1, UBE2H, URB1, VIM, VPS13D, WDR1, WIF1, WTIP, YME1L1, YWHAQ, ZBTB16, ZFAND1, ZFAND5, ZFHX3, ZFYVE21
